Paper: PMC5289744
Gene lists read by software from the paper's tables and supplementary files (Rummagene). Names were converted to human gene symbols, whatever the organism studied; row order is not kept.

Column: v1.xml-Table_I-PID
Genes (7): BTK, CTLA4, CYBB, FOXP3, LRBA, TNFRSF13B, WAS
